Paper: PMC12045991
Source: Rummagene, which extracts columns of genes from supplementary tables. Genes are given as human symbols even where the study used another organism, and not in the table's order.

Column: 41467_2025_59421_MOESM4_ESM.xlsx-Figure_S3-Unnamed_2
Genes (6): CCL5 STAT1 IFNB1 GBP2 IFIT1 IRF1
